Paper: PMC6557187
Source: Rummagene, which extracts columns of genes from supplementary tables. Genes are given as human symbols even where the study used another organism, and not in the table's order.

Column: ijn-14-4123.nxml--Formula
Caption: centrifuged again. The compositions of different formulas of pDNA-loaded CS-DS nanoparticles are shown in **Table 1**  Mean particle size, polydispersity index (PDI), zeta potential, and entrapment efficiency % (EE%) of pDNA-loaded chitosan-sodium deoxycholate (CS-DS) nanoparticlesF1F2F3F4F5F6F7F8F9F10F11F12F13F14F15F16F17F18F19F20
Genes (11): F9 F12 MAMLD1 F5 F8 F11 F3 F10 F2 F7 ATP5PF
